Paper: PMC4366630
Gene lists read by software from the paper's tables and supplementary files (Rummagene). Names were converted to human gene symbols, whatever the organism studied; row order is not kept.

Column: ijmsv12p0256.nxml--HSPs
Caption: expression levels between tumour and non-tumour tissues from HCC patients are shown in Table **2**  HSPs expression levels between tumour issue and non-tumour issue of HCC patients, [Mean±SD / Median (Minimum-Maximum), unit]HSPH1HSPB6HSPA4LHSPBP1HSPA12AHSPB8HSPB7HSPA1AHSPA1BHSPA1LHSPA2HSPA4HSPA5HSPA6HSPA8HSPA9HSPB2HSP90AA1HSP90AB1HSPA14HSPB11HSPA13HSP90B1HSPBAP1HSPB3
Genes (25): HSPA1A, HSPA1L, HSP90AB1, HSPB6, HSPA4, HSPA2, HSPH1, HSPBAP1, HSPB2, HSPA13, HSP90AA1, HSPA12A, HSPB3, IFT25, HSPA9, HSP90B1, HSPB8, HSPA6, HSPA14, HSPA4L, HSPA8, HSPA5, HSPA1B, HSPBP1, HSPB7
